Paper: PMC7673026
Gene lists read by software from the paper's tables and supplementary files (Rummagene). Names were converted to human gene symbols, whatever the organism studied; row order is not kept.

Column: 41467_2020_19730_MOESM9_ESM.xlsx-6a-Unnamed_0; 41467_2020_19730_MOESM9_ESM.xlsx-6b-Unnamed_0; 41467_2020_19730_MOESM9_ESM.xlsx-6c-Unnamed_0; 41467_2020_19730_MOESM9_ESM.xlsx-sup16a-Unnamed_0; 41467_2020_19730_MOESM9_ESM.xlsx-sup16b-Unnamed_0; and 1 more
Caption: were trimmed. Bowtie 2 (version 2.2.5) was used for data mapping and samtools (version 1.**3**)  Supplementary Data 3
Genes (6): C12orf57, C5, C6, C7, C9, SUPT20H
